Paper: PMC5853303
Source: Rummagene, which extracts columns of genes from supplementary tables. Genes are given as human symbols even where the study used another organism, and not in the table's order.

Column: jix519_suppl_supplementary_table_2.xlsx-RSVsi_Blood-Gene
Caption: and hRV (92 DEGs in blood and 325 in NP swabs) (Table 2 and **Supplementary Table 2**)  Click here for additional data file
Genes (130): ACSL1, ADGRG3, ADM, ADRA2C, AHSP, AIM2, ALAS2, ALOX15, ALPL, ANKRD22, ANXA3, AQP9, ARG1, ARTN, BCL6, BCR, C1QB, CA1, CACNA1E, CASP5, CCL23, CCNA1, CCR3, CD177, CEACAM1, CEACAM3, CLC, CR1, CREB5, CYP1B1, DCAF12, DDX60L, DEFA1B, DPYSL5, DYSF, EPB42, FCAR, FCGR1A, FCGR3A, FECH, FFAR2, FOLR3, FPR1, FPR2, GMPR, GPR141, GPR84, GYPB, GYPE, H2AC18, H2AC19, H2AC20, HAGH, HBD, HBE1, HBZ, HCAR3, HEMGN, HERC5, HESX1, IFI44, IFI44L, IFIT1, IFIT2, IFIT3, IL18R1, IL1RN, IL27, IRF7, ISG15, ITLN1, KCNE1, KCNJ15, KLC3, KRT1, LILRA3, LILRA5, LILRA6, LIMK2, LIN7A, MAPK14, MGAM, MMP25, MMP9, MS4A4A, MUC6, NAIP, NAMPT, OAS3, OASL, OLFM1, OLIG2, OSBP2, OTOF, PFKFB3, PHOSPHO1, PLEK2, PLSCR1, PROK2, PRSS33, PSG9, RAB3IL1, RAP1GAP, RNF213, ROPN1B, RSAD2, SELENBP1, SEMA6B, SERPINA1, SESN3, SIPA1L2, SLC11A1, SLC26A8, SLC4A1, SNCA, STRADB, TCN2, TGM2, TLR4, TLR5, TLR8, TMEM119, TMEM158, TMOD1, TNS1, TPRA1, USP18, VNN2, VWCE, XK

Column: jix519_suppl_supplementary_table_2.xlsx-RSVsi_NP-Gene
Caption: and hRV (92 DEGs in blood and 325 in NP swabs) (Table 2 and **Supplementary Table 2**)  Click here for additional data file
Genes (663): AADAT, ABCA1, ABCC2, ACBD7, ACE2, ACOD1, ACSBG1, ADAMDEC1, ADAP2, ADPRHL1, AGBL2, AGBL5, AIM2, AK7, AKAP14, ALOX15, AMY2A, ANGPTL2, ANGPTL4, ANKMY1, ANKRD18A, ANKRD20A1, ANKRD22, APOE, AQP10, ARG2, ARHGAP33, ARHGEF4, ARMC2, ARMC3, ASPHD2, ATG9B, ATP10B, ATP6V1B1, AZU1, B9D1, BATF2, BBOX1, BEST4, BRSK1, BTN3A3, C1QA, C1QB, C1QC, CALB2, CALHM6, CAP2, CAPS, CAPS2, CAPSL, CATSPERD, CBY1, CC2D2A, CCDC146, CCDC17, CCDC191, CCDC24, CCDC33, CCDC34, CCDC60, CCDC74A, CCDC74B, CCDC78, CCDC81, CCDC89, CCL18, CCL2, CCL7, CCL8, CCN1, CCNA1, CCT6B, CD163, CD164L2, CD19, CD2, CD247, CD38, CD3D, CD55, CD69, CD7, CD80, CD86, CD8A, CDC20, CDC20B, CDHR4, CEACAM1, CEACAM5, CEACAM6, CEL, CEMIP, CENPU, CEP83, CES1, CES4A, CETN2, CFAP100, CFAP144, CFAP221, CFAP251, CFAP45, CFAP52, CFAP53, CFAP58, CFAP65, CFAP70, CFAP74, CFB, CHP2, CHST9, CIBAR2, CIMAP1B, CLDN22, CLDN5, CLDN8, CLIC5, CLXN, CMKLR1, CMPK2, CNIH2, CROCC, CSF1R, CST7, CTLA4, CTSL, CTXN1, CX3CL1, CXCL10, CXCL11, CXCL14, CXCL9, CXCR6, CYB5D1, CYP24A1, CYP2A13, CYP2A6, DAB2, DAPL1, DAW1, DCDC1, DCDC2B, DDX60, DEFB1, DENND6B, DERL3, DEUP1, DKK1, DLEC1, DMKN, DNAAF1, DNAAF11, DNAAF19, DNAAF4, DNAH1, DNAH12, DNAH2, DNAH3, DNAH6, DNAH7, DNAH9, DNAI1, DNAI2, DNAI3, DNAI4, DNAI7, DNAJB13, DNAJC12, DNAL1, DNALI1, DOC2A, DPCD, DPY19L2, DRC10, DRC12, DRC2, DRC3, DRC4, DRC5, DRC7, DRC9, DUOX2, DUOXA2, DUSP5, DUSP6, DYDC1, DYNC2H1, DYNC2I2, DYNC2LI1, DYNLRB2, DYNLT2B, DYNLT4, DZIP1L, DZIP3, EDNRB, EFCAB6, EFHB, EFHC1, EFHC2, ELFN2, ENG, ENPP2, EPSTI1, ERCC1, FABP6, FAM181A, FAM20A, FAM20C, FAM43B, FAM47E, FAM81A, FANK1, FASLG, FBXO15, FBXO36, FBXW9, FCER1A, FCER1G, FCGR1A, FCN1, FCN3, FER1L5, FHAD1, FLNC, FOLR3, FOXA3, FOXJ1, FOXN4, FPR3, FRMD3, FRMPD2, FST, FZD2, GAS2L2, GBP1, GBP4, GBP5, GCH1, GCNT3, GDF15, GGH, GIMAP1, GIMAP4, GIMAP5, GIMAP6, GIMAP7, GIMAP8, GLB1L, GLB1L2, GNLY, GPBAR1, GPM6B, GPR162, GPR83, GPRC5A, GRAMD1B, GRIN3B, GRM7, GSDMC, GSTA1, GSTA2, GSTA5, GSTM1, GSTM2, GZMA, GZMB, GZMH, GZMK, H2BC12, H2BC5, H4C8, HABP2, HAGHL, HAMP, HAO1, HAPLN3, HAVCR2, HBEGF, HELZ2, HERC5, HES2, HES6, HESX1, HHATL, HK3, HNF1B, HS3ST1, HYDIN, ICA1L, ICAM2, ICOS, IDO1, IFI35, IFI44L, IFI6, IFIH1, IFIT1, IFIT2, IFIT3, IFITM1, IFITM3, IFNB1, IFNG, IFNL1, IFNL2, IFNL3, IFT122, IFT140, IFT172, IFT56, IFT57, IFT70A, IGFBP2, IGFBP6, IL15RA, IL18R1, IL18RAP, IL27, IL2RA, IL2RB, IL32, IL4I1, IL6, IL7R, IQCC, IQCK, IQUB, IRF7, ISG15, ISG20, ISYNA1, ITGA5, ITK, ITM2A, KATNAL2, KCNH3, KCNRG, KIAA0319, KIF19, KIF20A, KIF24, KIR2DL3, KIR2DL4, KLHDC9, KLHL13, KLRD1, KNDC1, KRT16, KRT17, KRT23, KRT4, KRT6A, KRT6B, KRT6C, LAG3, LAIR1, LAIR2, LAMP3, LARP6, LCA5L, LDLR, LDLRAD1, LGMN, LGSN, LHFPL2, LILRA3, LILRA5, LILRA6, LILRB2, LILRB4, LIPG, LIPH, LOX, LPAR6, LRGUK, LRRC18, LRRC23, LRRC34, LRRC36, LRRC43, LRRC46, LRRC49, LRRC56, LRRC8A, LRRIQ1, LRTOMT, LY6H, LZTFL1, MAFB, MAP1A, MAP1LC3A, MAP3K19, MAP6, MAP9, MAPK15, MAPRE3, MARCHF10, MAST4, MB, MDH1B, MEIG1, MERTK, METTL27, MINDY4, MKX, MLKL, MNS1, MORN1, MORN2, MORN3, MORN5, MPP1, MPZL1, MS4A4A, MS4A6A, MS4A7, MS4A8, MT3, MUC12, MUC13, MUC2, MX2, MYCBPAP, MYEOV, NCOA7, NEK10, NEK11, NEK2, NHLRC4, NKG7, NME5, NMU, NPHP1, NSUN7, NT5C3A, NUPR1, NWD1, NXF2, OAS1, OAS2, OAS3, OASL, ODAD1, ODAD2, ODAD3, ODAD4, OLFML2B, OLR1, ORM1, ORM2, OSCP1, OTOF, P2RX6, P2RY6, P4HTM, PACRG, PAMR1, PCSK4, PDZK1IP1, PEX11G, PHACTR3, PHLDA2, PIH1D2, PLA2G7, PLAAT1, PLAAT2, PLAUR, PLPPR3, PMP22, PNLDC1, PNMA8A, POC1A, PPIL6, PPOX, PPP1R1B, PRF1, PROM1, PROS1, PRR7, PRRT3, PSG1, PSG4, PTGDS, PTPRH, PZP, RAB36, RABL2A, RABL2B, RARRES1, RASD1, RBKS, RBM20, RBMS2, REEP1, REEP2, RETREG2, RFX2, RGS1, RGS22, RIBC2, RIGI, RNASE2, RND1, RND2, RNF213, RNF39, ROPN1L, RPGR, RPL32, RSAD2, RSPH1, RSPH10B, RSPH10B2, RSPH14, RSPH4A, RSPH9, RTP4, RUNDC3B, SAA1, SAA2, SAA4, SAG, SAMD3, SAMD9, SAMD9L, SAXO2, SCG3, SCGB2A1, SCGB3A1, SDCBP2, SDS, SELL, SEMA3B, SERPINB2, SERPINB4, SERPING1, SERPINI2, SIGLEC10, SIGLEC12, SIK1, SLAMF8, SLC16A10, SLC1A3, SLC26A4, SLC34A2, SLC4A8, SLC51B, SLC6A14, SLC7A5, SLC7A7, SLCO2B1, SNTN, SOCS1, SOCS2, SPA17, SPAG16, SPAG17, SPAG6, SPAG8, SPATA17, SPATA18, SPATA4, SPATS1, SPEF1, SPEF2, SPRR1B, SSBP4, STAT4, STK33, STK36, STOM, STOML3, STX11, STX19, STX2, TAP1, TCTN1, TEKT1, TEKT2, TEKT3, TEKT4, TENT5A, TF, TFF1, TGFB3, TGFBI, TGM2, TGM3, THBS1, TIMD4, TIMP1, TIMP2, TIMP4, TIPE1, TLR8, TMEM140, TMEM171, TMEM176A, TMEM176B, TMEM190, TMEM231, TMEM31, TNFRSF12A, TNFRSF6B, TNFSF13B, TNIP3, TNNI3, TOGARAM2, TOP2A, TOR1B, TP53AIP1, TPPP3, TRIM31, TRIP13, TSC22D1, TSGA10, TSNAXIP1, TTC12, TTC16, TTC21A, TTLL13, TTLL6, TTLL9, TUBA4B, TUBB3, TUBB4B, TYMP, UBXN11, UGT2A1, UGT2B11, UGT2B17, UGT2B7, UPP1, USP13, USP18, VAMP5, VCF2, VSIG8, VWA3A, VWA3B, VWCE, WARS1, WDR27, WDR38, WDR54, WDR90, WDR93, WDR97, WFDC6, WRAP53, XAF1, XK, YBX2, ZBBX, ZBP1, ZC2HC1C, ZC3HAV1, ZDHHC1, ZFHX2, ZMYND10, ZMYND12, ZNF273

Column: jix519_suppl_supplementary_table_2.xlsx-RSVco_Blood-Gene
Caption: and hRV (92 DEGs in blood and 325 in NP swabs) (Table 2 and **Supplementary Table 2**)  Click here for additional data file
Genes (72): ADGRE3, ADM, AIM2, ALOX15, ASPRV1, ATF3, CASP5, CCL23, CD177, CDKN1C, CEACAM1, CLC, CMPK2, DHX58, EIF2AK2, FCGR1A, H2AC18, H2AC19, H2AC20, HERC5, HERC6, HESX1, IFI27, IFI35, IFI44, IFI44L, IFI6, IFIH1, IFIT1, IFIT3, IFITM3, IL1RN, IL27, IRF7, ISG15, KCNE1, KCTD14, LGALS3BP, LTC4S, LY6E, MS4A4A, MT1A, MT2A, MX1, MX2, OAS1, OAS2, OAS3, OASL, OLFM1, OLIG2, OTOF, PI3, PLSCR1, PRSS33, RSAD2, RTP4, SAMD4A, SAMD9L, SERPINA1, SERPING1, SIGLEC1, SLC26A8, SPATS2L, TCN2, TMEM140, TNFSF10, TNFSF13B, TRIM14, USP18, XAF1, ZBP1

Column: jix519_suppl_supplementary_table_2.xlsx-RSVco_NP-Gene
Caption: and hRV (92 DEGs in blood and 325 in NP swabs) (Table 2 and **Supplementary Table 2**)  Click here for additional data file
Genes (340): ACBD7, ACOD1, ADAMDEC1, ADGRE1, ADORA3, AGBL5, AIM2, AKAP14, ALOX15, ANKRD22, ANLN, ARHGAP15, ARHGAP33, ARL5B, ATF3, ATP6V1B1, B9D1, BATF2, BBOX1, BIRC3, BRSK1, C1QA, C1QB, C1QC, C3AR1, CALHM6, CAP2, CARD16, CASP1, CASP5, CBY1, CC2D2A, CCDC191, CCDC34, CCDC74A, CCDC74B, CCDC81, CCL2, CCL8, CCNA1, CCNB2, CCR7, CCRL2, CD163, CD164L2, CD274, CD37, CD48, CD69, CD72, CD80, CD86, CDC20, CDC20B, CEACAM1, CEMIP, CENPU, CFAP100, CFAP144, CFAP221, CFAP251, CFAP70, CKAP2L, CLDN22, CLXN, CMKLR1, CMPK2, CMTM4, CNIH2, CTLA4, CXCL10, CXCL11, CYB5D1, DAPL1, DCDC1, DDX60L, DEFB1, DLEC1, DLGAP5, DNAH1, DNAH12, DNAH2, DNAH3, DNAH9, DNAI1, DNAI2, DNAI7, DRC2, DRC3, DRC9, DUOXA2, DUSP4, DUSP5, DYDC1, DYNC2H1, EBI3, EFCAB6, EFHC1, EFHC2, EPSTI1, ERCC1, FAM181A, FBXO15, FBXW9, FCER1A, FCER1G, FCGR1A, FGD2, FLNC, FOXN4, FPR3, FYB1, FZD2, GBP1, GBP4, GBP5, GCH1, GIMAP1, GIMAP2, GIMAP4, GIMAP5, GIMAP7, GIMAP8, GLB1L, GNLY, GPM6B, GPR183, GPR84, GZMB, GZMH, H2AC6, H2BC5, H4C8, HAMP, HAVCR2, HBEGF, HELZ2, HERC5, HES2, HES6, HESX1, HK3, HSH2D, HYDIN, ICAM1, ICAM2, ICOS, IDO1, IFI35, IFI44, IFI44L, IFI6, IFIH1, IFIT1, IFIT2, IFIT3, IFITM1, IFITM3, IFNB1, IFNG, IFNL1, IFNL2, IFT122, IFT56, IFT57, IGFBP2, IL10RA, IL15RA, IL1RN, IL27, IL32, IL4I1, IL6, IL7R, IQCC, IRF7, IRF8, ISG15, ISG20, JUNB, KATNAL2, KIF20A, KIF24, KIF4A, KIR2DL3, KIR2DL4, KLRD1, KRT16, KRT17, KRT4, LAG3, LAMP3, LDLRAD1, LILRB4, LRRC23, LRRC46, LRRC49, LRRIQ1, LRTOMT, LY86, LY96, MAFB, MAP1A, MAP6, MAPK15, MARCHF1, MB, MCOLN2, MMP7, MNS1, MORN3, MORN5, MS4A4A, MS4A6A, MS4A7, MT3, MUC13, MX2, MYEOV, MYO1G, NCOA7, NEK2, NKG7, NT5C3A, NUPR1, OAS1, OAS2, OAS3, OASL, ODAD1, ODAD2, OLFML2B, OLR1, OSCP1, OTOF, PARP8, PBK, PHACTR3, PLA2G4C, PLA2G7, PLAAT2, PLAUR, PLK4, PLPPR3, PLSCR1, POC1A, PPM1K, PRC1, PRDM1, PRF1, PROS1, PSG3, PSTPIP2, PTGDS, PZP, RBMS2, REEP1, RGS1, RGS18, RGS22, RIBC2, RIGI, RNF19B, RNF213, ROPN1L, RSAD2, RSPH1, RSPH10B, RSPH10B2, RSPH14, RSPH4A, RSPH9, RTP4, SAA1, SAA4, SAG, SAMD9, SAMD9L, SAXO2, SCG3, SERHL2, SERPING1, SIGLEC10, SIGLEC14, SLAMF8, SLC1A3, SLC2A6, SNTN, SNX10, SOCS1, SP100, SP110, SP140, SPA17, SPAG6, SPAG8, SPATA18, STAT4, STX11, STX19, TCTN1, TEKT1, TGFB3, TGM3, TIMD4, TLR7, TLR8, TMEM140, TMEM231, TMEM31, TNF, TNFAIP3, TNFAIP6, TNFRSF12A, TNFSF13B, TOP2A, TP53AIP1, TRIM5, TSC22D3, TSNAXIP1, TTC12, TTC21A, TTLL13, TYMP, USP13, USP18, VWA3A, WDR38, WDR54, WDR90, WFDC6, WIPF1, WRAP53, XAF1, XK, YBX2, ZBP1, ZC2HC1C, ZC3HAV1, ZMYND10

Column: jix519_suppl_supplementary_table_2.xlsx-hRV_Blood-Gene
Caption: and hRV (92 DEGs in blood and 325 in NP swabs) (Table 2 and **Supplementary Table 2**)  Click here for additional data file
Genes (61): ACSL1, ADGRG3, ADM, ALPL, ANXA3, AQP9, ARG1, BASP1, BCL6, BMX, CA4, CACNA1E, CASP5, CD177, CR1, CYP1B1, DYSF, F5, FCAR, FCGR1A, FFAR2, FOLR3, FPR2, GLDN, GPR84, HP, IL18R1, IL18RAP, IL1B, IL1R2, IL1RN, KCNJ15, LILRA5, LILRA6, LIMK2, LIN7A, LRG1, MGAM, MMP25, MMP9, NAIP, NAMPT, OPLAH, PFKFB3, PGLYRP1, PROK2, PYGL, RFX2, ROPN1L, S100A12, S100P, SERPINA1, SIPA1L2, SLC11A1, SLC22A4, SLC26A8, SLPI, TLR5, VNN1, VNN2, ZDHHC19

Column: jix519_suppl_supplementary_table_2.xlsx-hRV_NP-Gene
Caption: and hRV (92 DEGs in blood and 325 in NP swabs) (Table 2 and **Supplementary Table 2**)  Click here for additional data file
Genes (199): AGBL2, AK7, AKAP14, ANKMY1, ARG1, ARHGEF4, ARMC2, ARMC3, BEST4, CALB2, CAPS, CAPSL, CC2D2A, CCDC17, CCDC191, CCDC33, CCDC74A, CCDC74B, CCDC78, CCDC81, CCN2, CCNA1, CD164L2, CD19, CDHR4, CES4A, CFAP100, CFAP144, CFAP221, CFAP251, CFAP45, CFAP52, CFAP53, CFAP70, CFAP74, CIBAR2, CIMAP1B, CLXN, CNIH2, CST7, DCDC1, DCDC2B, DENND6B, DLEC1, DNAAF1, DNAAF4, DNAH1, DNAH12, DNAH2, DNAH3, DNAH6, DNAH9, DNAI1, DNAI2, DNAI4, DNAI7, DNAJC12, DNALI1, DRC10, DRC12, DRC2, DRC3, DRC7, DRC9, DYDC1, DYNLRB2, DYNLT2B, DYNLT4, DYNLT5, DYSF, DZIP1L, EFCAB6, EFHB, EFHC1, EFHC2, ERCC1, FABP6, FBXO15, FBXW9, FOLR3, FRMPD2, FST, GAS2L2, GBP6, GPR162, GRIN3B, GSTA2, HAGHL, HK3, HYDIN, IFT122, IFT172, IFT57, IL18RAP, KCNH3, KCNRG, KIF19, KLHDC9, KNDC1, LDLRAD1, LILRA5, LRGUK, LRRC18, LRRC23, LRRC43, LRRC46, LRRC49, LRRC56, LRRIQ1, LRTOMT, LY6H, MAP1A, MAP3K19, MAP6, MAPK15, MDH1B, MMP25, MORN1, MORN3, MORN5, MT3, MUC2, MYCBPAP, NEK2, NFE2, NWD1, ODAD1, ODAD2, ODAD3, ODAD4, OSCP1, PACRG, PGLYRP1, PLPPR3, PNLDC1, PNMA8A, PPOX, PPP1R14C, PROS1, PRUNE2, PZP, RABL2B, RARRES1, REEP1, RFX2, ROPN1L, RPL32, RSPH1, RSPH10B, RSPH10B2, RSPH14, RSPH4A, RSPH9, RUNDC3B, S100A12, SAA1, SAXO2, SCG3, SERPINB4, SLC11A1, SLC16A14, SNTN, SPA17, SPAG17, SPAG6, SPAG8, SPATA18, SPATS1, SPEF1, SPEF2, STK33, STOML3, STX2, TCTN1, TEKT1, TEKT3, TFF1, TMEM190, TMEM31, TOGARAM2, TP53AIP1, TSNAXIP1, TTC12, TTC21A, TTC29, TTLL13, TUBA4B, TYRP1, VNN2, VWA3A, VWA3B, WDR38, WDR54, WDR97, WFDC6, ZBBX, ZC2HC1C, ZMYND10, ZMYND12

Column: jix519_suppl_supplementary_table_2.xlsx-RSV_Blood-Gene
Caption: and hRV (92 DEGs in blood and 325 in NP swabs) (Table 2 and **Supplementary Table 2**)  Click here for additional data file
Genes (105): ACSL1, ADGRG3, ADM, AIM2, ALAS2, ALOX15, ALPL, ANKRD22, ANXA3, AQP9, ASPRV1, BCL6, C1QB, CA1, CACNA1E, CASP5, CCL23, CCNA1, CCR1, CCR3, CD177, CEACAM1, CEACAM3, CLC, CMPK2, CYP1B1, DDX60, DDX60L, DPYSL5, DYSF, EIF2AK2, EPB42, FCGR1A, FECH, FFAR2, FOLR3, FPR2, GPR84, H2AC18, H2AC19, H2AC20, HERC5, HESX1, IFI27, IFI44, IFI44L, IFI6, IFIT1, IFIT2, IFIT3, IFITM3, IL18R1, IL1RN, IL27, IRF7, ISG15, ITLN1, KCNE1, KCNJ15, KLC3, KRT1, LAMP3, LILRA3, LILRA5, LILRA6, LIMK2, LIN7A, MMP25, MS4A4A, NAIP, NAMPT, OAS1, OAS2, OAS3, OASL, OLFM1, OLIG2, OTOF, PFKFB3, PI3, PLSCR1, PROK2, PRSS33, PSG9, RAP1GAP, RNF213, RSAD2, SELENBP1, SERPINA1, SERPING1, SIGLEC1, SIPA1L2, SLC26A8, SLC4A1, SNCA, SPATS2L, STRADB, TCN2, TLR5, TMEM158, TNFSF10, TNFSF13B, USP18, VWCE, XAF1

Column: jix519_suppl_supplementary_table_2.xlsx-RSV_NP-Gene
Caption: and hRV (92 DEGs in blood and 325 in NP swabs) (Table 2 and **Supplementary Table 2**)  Click here for additional data file
Genes (546): ABCC2, ACBD7, ACE2, ACOD1, ACSBG1, ADAMDEC1, ADAP2, ADPRHL1, AGBL2, AGBL5, AIM2, AK7, AKAP14, ALOX15, ANGPTL2, ANGPTL4, ANKMY1, ANKRD20A1, ANKRD22, APOE, ARG2, ARHGAP33, ARHGEF4, ARMC2, ARMC3, ATG9B, ATP6V1B1, AZU1, B9D1, BATF2, BBOX1, BEST4, BIRC3, BRSK1, C1QA, C1QB, C1QC, CALHM6, CAP2, CAPS, CAPSL, CASP5, CBY1, CC2D2A, CCDC146, CCDC17, CCDC191, CCDC33, CCDC34, CCDC74A, CCDC74B, CCDC78, CCDC81, CCDC89, CCL18, CCL2, CCL8, CCN1, CCNA1, CCR7, CD163, CD164L2, CD19, CD247, CD274, CD38, CD55, CD69, CD7, CD80, CD86, CDC20, CDC20B, CDHR4, CEACAM1, CEACAM5, CEL, CEMIP, CENPU, CEP83, CES1, CES4A, CFAP100, CFAP144, CFAP221, CFAP251, CFAP45, CFAP52, CFAP53, CFAP65, CFAP70, CFAP74, CFB, CHP2, CHST9, CIBAR2, CLDN22, CLDN5, CLDN8, CLXN, CMKLR1, CMPK2, CNIH2, CROCC, CSF1R, CST7, CTLA4, CTSL, CTXN1, CX3CL1, CXCL10, CXCL11, CXCL9, CYB5D1, CYP24A1, CYP2A13, DAPL1, DAW1, DCDC1, DCDC2B, DDX60, DDX60L, DEFB1, DENND6B, DERL3, DEUP1, DKK1, DLEC1, DNAAF1, DNAAF11, DNAAF19, DNAAF4, DNAH1, DNAH12, DNAH2, DNAH3, DNAH6, DNAH7, DNAH9, DNAI1, DNAI2, DNAI4, DNAI7, DNAJB13, DNAJC12, DNAL1, DNALI1, DPCD, DPY19L2, DRC10, DRC12, DRC2, DRC3, DRC5, DRC7, DRC9, DUOX2, DUOXA2, DUSP5, DYDC1, DYNC2H1, DYNC2I2, DYNC2LI1, DYNLRB2, DYNLT2B, DYNLT4, DZIP1L, EBI3, EFCAB6, EFHB, EFHC1, EFHC2, ENPP2, EPSTI1, ERCC1, FABP6, FAM181A, FAM47E, FAM81A, FANK1, FBXO15, FBXW9, FCER1A, FCER1G, FCGR1A, FCN1, FLNC, FOLR3, FOXJ1, FOXN4, FPR3, FRMD3, FRMPD2, FST, FZD2, GAS2L2, GBP1, GBP4, GBP5, GCH1, GDF15, GIMAP1, GIMAP4, GIMAP5, GIMAP6, GIMAP7, GIMAP8, GLB1L, GLB1L2, GNLY, GPBAR1, GPM6B, GPR183, GPR83, GPRC5A, GRAMD1B, GSTA1, GSTA2, GSTA5, GSTM1, GSTM2, GZMA, GZMB, GZMH, H2BC12, H2BC5, H4C8, HAGHL, HAMP, HAVCR2, HBEGF, HELZ2, HERC5, HES2, HES6, HESX1, HHATL, HK3, HYDIN, ICAM2, ICOS, IDO1, IFI35, IFI44L, IFI6, IFIH1, IFIT1, IFIT2, IFIT3, IFITM1, IFITM3, IFNB1, IFNG, IFNL1, IFNL2, IFNL3, IFT122, IFT140, IFT172, IFT56, IFT57, IGFBP2, IGFBP6, IL15RA, IL18R1, IL18RAP, IL1RN, IL27, IL32, IL4I1, IL6, IL7R, IQCC, IQUB, IRF7, ISG15, ISG20, ISYNA1, KATNAL2, KCNH3, KCNRG, KIAA0319, KIF19, KIF20A, KIF24, KIR2DL3, KIR2DL4, KLHDC9, KLRD1, KNDC1, KRT16, KRT17, KRT23, KRT4, KRT6A, KRT6B, KRT6C, LAG3, LAIR2, LAMP3, LDLR, LDLRAD1, LGMN, LGSN, LHFPL2, LILRA3, LILRA5, LILRA6, LILRB2, LILRB4, LIPG, LPAR6, LRGUK, LRRC18, LRRC23, LRRC34, LRRC36, LRRC43, LRRC46, LRRC49, LRRC56, LRRIQ1, LRTOMT, LY6H, LZTFL1, MAFB, MAP1A, MAP1LC3A, MAP3K19, MAP6, MAPK15, MB, MDH1B, MEIG1, MERTK, METTL27, MINDY4, MLKL, MNDA, MNS1, MORN1, MORN3, MORN5, MS4A4A, MS4A6A, MS4A7, MS4A8, MT3, MUC12, MUC13, MUC2, MX2, MYCBPAP, MYEOV, NCOA7, NEK10, NEK2, NKG7, NME5, NMU, NPHP1, NSUN7, NT5C3A, NUPR1, NWD1, OAS1, OAS2, OAS3, OASL, ODAD1, ODAD2, ODAD3, ODAD4, OLFML2B, OLR1, ORM1, OSCP1, OTOF, P2RX6, PACRG, PAMR1, PCSK4, PDZK1IP1, PHACTR3, PHLDA2, PIH1D2, PLA2G7, PLAAT2, PLAUR, PLPPR3, PMP22, PNLDC1, PNMA8A, POC1A, PPIL6, PPOX, PRF1, PROS1, PSG1, PTGDS, PTPRH, PZP, RAB36, RABL2B, RARRES1, RASD1, RBKS, RBM20, RBMS2, REEP1, REEP2, RETREG2, RFX2, RGS1, RGS22, RIBC2, RIGI, RNASE2, RND1, RND2, RNF213, RNF39, ROPN1L, RPL32, RSAD2, RSPH1, RSPH10B, RSPH10B2, RSPH14, RSPH4A, RSPH9, RTP4, RUNDC3B, SAA1, SAA2, SAA4, SAG, SAMD9, SAMD9L, SAXO2, SCG3, SCGB2A1, SCGB3A1, SDS, SELL, SEMA3B, SERPINB2, SERPING1, SERPINI2, SIGLEC10, SIK1, SLAMF8, SLC16A10, SLC1A3, SLC4A8, SLC51B, SLC7A5, SLC7A7, SLCO2B1, SNTN, SOCS1, SPA17, SPAG17, SPAG6, SPAG8, SPATA18, SPATA4, SPATS1, SPEF1, SPEF2, SPRR1B, STAT4, STK33, STOM, STOML3, STX11, STX19, TAP1, TCTN1, TEKT1, TEKT2, TEKT3, TEKT4, TF, TFF1, TGFB3, TGM3, THBS1, TIMD4, TIMP1, TIMP4, TIPE1, TLR8, TMEM140, TMEM176A, TMEM190, TMEM231, TMEM31, TNFRSF12A, TNFRSF6B, TNFSF13B, TNIP3, TNNI3, TOGARAM2, TOP2A, TP53AIP1, TPPP3, TRIM31, TRIP13, TSNAXIP1, TTC12, TTC21A, TTLL13, TUBA4B, TUBB4B, TYMP, UBXN11, UGT2B17, UGT2B7, UPP1, USP13, USP18, VAMP5, VCF2, VWA3A, VWA3B, WARS1, WDR38, WDR54, WDR90, WDR93, WDR97, WFDC6, WRAP53, XAF1, XK, YBX2, ZBBX, ZBP1, ZC2HC1C, ZC3HAV1, ZDHHC1, ZFHX2, ZMYND10, ZMYND12, ZNF273

Column: jix519_suppl_supplementary_table_3.xlsx-RSV_severe_NP-Genes
Caption: NP network in NP arrays were built from 309 genes and 498 genes, respectively (**Supplementary Table 3**)  Click here for additional data file
Genes (243): ACE2, ACOD1, ADAMDEC1, ADAP2, AIM2, ANGPTL2, ANGPTL4, ANKRD22, ANXA2R, APOE, ARG2, B3GNT6, BATF2, BIRC3, BRSK1, C1QA, C1QB, C1QC, C1orf116, C1orf162, CALHM6, CASP5, CCL18, CCL2, CCL8, CCN1, CD163, CD247, CD274, CD38, CD55, CD69, CD7, CD80, CD86, CEACAM1, CEACAM5, CEMIP, CFB, CGAS, CMKLR1, CMPK2, CSF1R, CST7, CTLA4, CTSL, CX3CL1, CXCL10, CXCL11, CXCL9, CYP24A1, DDX60, DDX60L, DEFB1, DKK1, DNAJC12, DUOX2, DUOXA2, DUSP5, EBI3, ENPP2, EPSTI1, FCER1G, FCGR1A, FCN1, FLNC, FOLR3, FPR3, FRMD3, FST, FZD2, GBP1, GBP4, GBP5, GCH1, GDF15, GIMAP1, GIMAP4, GIMAP5, GIMAP6, GIMAP7, GIMAP8, GNLY, GPBAR1, GPRC5A, GRAMD1B, GZMA, GZMB, GZMH, H2BC12, H2BC5, H4C8, HAMP, HAVCR2, HBEGF, HELZ2, HERC5, HESX1, HK3, ICAM2, ICOS, IDO1, IFI35, IFI44L, IFI6, IFIH1, IFIT1, IFIT2, IFIT3, IFITM1, IFITM3, IFNB1, IFNG, IFNL1, IFNL2, IFNL3, IGFBP6, IL15RA, IL18R1, IL18RAP, IL1RN, IL27, IL32, IL4I1, IL6, IL7R, IRF7, ISG15, ISG20, KIR2DL3, KIR2DL4, KLRD1, KRT16, KRT17, KRT23, KRT6A, KRT6B, KRT6C, LAG3, LAIR2, LAMP3, LDLR, LGMN, LHFPL2, LILRA3, LILRA5, LILRA6, LILRB2, LILRB4, LPAR6, MAFB, MERTK, MLKL, MNDA, MS4A4A, MS4A6A, MS4A7, MUC13, MUC2, MX2, MYEOV, NCOA7, NKG7, NT5C3A, NUPR1, OAS1, OAS2, OAS3, OASL, OLFML2B, OLR1, ORM1, OTOF, PDZK1IP1, PHACTR3, PHLDA2, PLA2G7, PLAAT2, PLAUR, PMP22, PRF1, PSG1, PTGDS, PTPRH, RARRES1, RASD1, RBMS2, RGS1, RIGI, RNASE2, RND1, RNF213, RNF39, RSAD2, RTP4, SAA1, SAA2, SAA4, SAMD9, SAMD9L, SDS, SELL, SEMA3B, SERPINB2, SERPING1, SIGLEC10, SIK1, SLAMF8, SLC16A10, SLC1A3, SLC7A5, SLC7A7, SLCO2B1, SOCS1, SPRR1B, STAT4, STOM, STX11, STX19, TAP1, TCIM, TF, TFF1, TGFB3, THBS1, TIMD4, TIMP1, TLR8, TMEM140, TMEM176A, TNFRSF12A, TNFRSF6B, TNFSF13B, TNIP3, TRIM31, TYMP, UPP1, USP18, VAMP5, WARS1, XAF1, ZBP1, ZC3HAV1

Column: jix519_suppl_supplementary_table_3.xlsx-RSV_non-severe_NP-Genes
Caption: NP network in NP arrays were built from 309 genes and 498 genes, respectively (**Supplementary Table 3**)  Click here for additional data file
Genes (355): ABCC2, ACBD7, ACSBG1, ADGB, ADPRHL1, AGBL2, AGBL5, AK7, AK8, AK9, AKAP14, ALOX15, ANKMY1, ANKRD20A1, ANKUB1, ARHGAP33, ARHGEF4, ARMC2, ARMC3, ATG9B, ATP6V1B1, AZU1, B9D1, BBOF1, BBOX1, BEST4, C10orf67, C10orf95, C11orf16, C20orf96, C21orf58, C22orf15, C22orf23, C6orf52, C7orf57, CABCOCO1, CAP2, CAPS, CAPSL, CATIP, CBY1, CC2D2A, CCDC146, CCDC17, CCDC170, CCDC171, CCDC190, CCDC191, CCDC33, CCDC34, CCDC74A, CCDC74B, CCDC78, CCDC81, CCDC89, CCNA1, CD164L2, CD19, CDC20, CDC20B, CDHR4, CEL, CEP83, CES1, CES4A, CFAP100, CFAP107, CFAP119, CFAP126, CFAP141, CFAP144, CFAP157, CFAP161, CFAP206, CFAP210, CFAP221, CFAP251, CFAP276, CFAP299, CFAP300, CFAP43, CFAP45, CFAP46, CFAP47, CFAP52, CFAP53, CFAP61, CFAP65, CFAP69, CFAP70, CFAP74, CFAP77, CFAP91, CFAP95, CFAP96, CHST9, CIBAR2, CIMAP3, CIMIP1, CIMIP2C, CLBA1, CLDN5, CLDN8, CLXN, CNIH2, CROCC, CTXN1, CYB5D1, DAW1, DCDC1, DCDC2B, DENND6B, DERL3, DEUP1, DLEC1, DNAAF1, DNAAF11, DNAAF19, DNAAF3, DNAAF4, DNAAF6, DNAAF8, DNAH1, DNAH12, DNAH2, DNAH3, DNAH6, DNAH7, DNAH9, DNAI1, DNAI2, DNAI4, DNAI7, DNAJB13, DNAL1, DNALI1, DPCD, DPY19L2, DRC1, DRC10, DRC12, DRC2, DRC3, DRC5, DRC7, DRC9, DYDC1, DYNC2H1, DYNC2I2, DYNC2LI1, DYNLRB2, DYNLT2B, DYNLT4, DZIP1L, EFCAB12, EFCAB6, EFHB, EFHC1, EFHC2, ERCC1, FABP6, FAM181A, FAM216B, FAM221B, FAM229B, FAM47E, FAM81A, FANK1, FBXO15, FBXW9, FCER1A, FOXJ1, FOXN4, FRMPD2, GAS2L2, GLB1L, GLB1L2, GPM6B, GPR83, GSTA1, GSTA2, GSTA5, GSTM1, GSTM2, HAGHL, HES2, HES6, HHATL, HOATZ, HYDIN, IFT122, IFT140, IFT172, IFT56, IFT57, IGFBP2, IQCC, IQUB, ISYNA1, KATNAL2, KCNH3, KCNRG, KIAA0319, KIF19, KIF24, KLHDC9, KNDC1, KRT4, LDLRAD1, LGSN, LKAAEAR1, LRGUK, LRRC18, LRRC23, LRRC34, LRRC36, LRRC43, LRRC46, LRRC49, LRRC56, LRRC71, LRRC73, LRRIQ1, LRTOMT, LY6H, LZTFL1, MAP1A, MAP1LC3A, MAP3K19, MAP6, MAPK15, MB, MDH1B, MEIG1, METTL27, MINDY4, MNS1, MORN1, MORN3, MORN5, MROH9, MS4A8, MT3, MUC12, MYCBPAP, NEK10, NEK2, NME5, NPHP1, NSUN7, NWD1, ODAD1, ODAD2, ODAD3, ODAD4, OSCP1, P2RX6, PACRG, PAMR1, PCSK4, PIERCE1, PIH1D2, PLPPR3, PNLDC1, PNMA8A, POC1A, PPIL6, PPOX, PROS1, PZP, RAB36, RABL2B, RBKS, RBM20, REEP1, REEP2, RETREG2, RFX2, RGS22, RIBC2, RND2, ROPN1L, RPL32, RSPH1, RSPH10B, RSPH10B2, RSPH14, RSPH4A, RSPH9, RUNDC3B, SAG, SAXO2, SAXO4, SCG3, SCGB2A1, SCGB3A1, SERPINI2, SLC4A8, SNTN, SPA17, SPACA9, SPAG17, SPAG6, SPAG8, SPATA18, SPATA4, SPATS1, SPEF1, SPEF2, SPMIP6, STK33, STOML3, TCTN1, TEKT1, TEKT2, TEKT3, TEKT4, TGM3, TIMP4, TIPE1, TMEM190, TMEM231, TMEM31, TNNI3, TOGARAM2, TP53AIP1, TPPP3, TRIP13, TSNAXIP1, TTC12, TTC21A, TTLL13, TUBA4B, TUBB4B, UBXN11, USP13, VCF2, VWA3A, VWA3B, WDR38, WDR54, WDR90, WDR93, WDR97, WFDC6, WRAP53, XK, YBX2, ZBBX, ZC2HC1C, ZDHHC1, ZFHX2, ZMYND10, ZMYND12, ZNF273

Column: jix519_suppl_supplementary_table_3.xlsx-RSV_severe_Blood-Genes
Caption: NP network in NP arrays were built from 309 genes and 498 genes, respectively (**Supplementary Table 3**)  Click here for additional data file
Genes (83): ACSL1, ADGRG3, ADM, AIM2, ALPL, ANKRD22, ANXA3, AQP9, ASPRV1, BCL6, C1QB, CACNA1E, CASP5, CCNA1, CCR1, CD177, CEACAM1, CEACAM3, CMPK2, CYP1B1, DDX60, DDX60L, DYSF, EIF2AK2, FCGR1A, FFAR2, FOLR3, FPR2, GPR84, H2AC18, H2AC19, H2AC20, HERC5, HESX1, IFI27, IFI44, IFI44L, IFI6, IFIT1, IFIT2, IFIT3, IFITM3, IL18R1, IL1RN, IL27, IRF7, ISG15, KCNE1, KCNJ15, LAMP3, LILRA3, LILRA5, LILRA6, LIMK2, LIN7A, MCEMP1, MMP25, MS4A4A, NAIP, NAMPT, OAS1, OAS2, OAS3, OASL, OTOF, PFKFB3, PI3, PLSCR1, PROK2, PSG9, RSAD2, SERPINA1, SERPING1, SIGLEC1, SIPA1L2, SLC26A8, SPATS2L, TCN2, TLR5, TNFSF10, TNFSF13B, USP18, XAF1

Column: jix519_suppl_supplementary_table_3.xlsx-RSV_non-severe_Blood-Genes
Caption: NP network in NP arrays were built from 309 genes and 498 genes, respectively (**Supplementary Table 3**)  Click here for additional data file
Genes (24): ALAS2, ALOX15, CA1, CCL23, CCR3, CLC, DPYSL5, EPB42, FECH, ITLN1, KLC3, KRT1, MIMS2, OLFM1, OLIG2, PRSS33, RAP1GAP, RNF213, SELENBP1, SLC4A1, SNCA, STRADB, TMEM158, VWCE
